Paper: PMC7338654
Source: Rummagene, which extracts columns of genes from supplementary tables. Genes are given as human symbols even where the study used another organism, and not in the table's order.

Column: fcell-08-00557.nxml--Gene_symbol
Caption: 34 downregulated lncRNAs, including two newly identified candidate lncRNAs. Typical cases are listed in **Table 3**  Potential DNA methylation-regulated lncRNAs in gastric cancerPVT1STK31RP11-10A14.5IFITM2SLC11A1GALR1STK32BJRKCCNA1RP11-82C23.2
Genes (7): CCNA1, GALR1, IFITM2, JRK, SLC11A1, STK31, STK32B

Column: Table_1.XLSX-Supplementary_Table_3-Unnamed_1
Caption: lncRNAs (2,039 transcripts) were screened out through a rigorous screening process (Figure 1 and **Supplementary Table S1**)  Click here for additional data file
Genes (61): ADAMTS16, ADGRL3, AGRN, ALDH3A1, ATP11A, BLK, CCNA1, CDC25B, CDH3, CHAT, COL19A1, COX6B2, CPS1, DENND2C, DIO2, EFNA1, EPHB2, ERVMER34-1, EYA2, FAT3, FGF3, GABRA5, GALR1, GFRA1, GPX3, HAND2, HOXA9, IFITM2, ITGAX, JRK, KLK8, LHFPL4, LRP1B, LRRC3B, LSS, LY6E, MEST, NDE1, NIBAN3, NSG1, PKMYT1, PRAC2, PRSS21, RDH12, RIMS1, SACK1A, SLC11A1, SLC22A11, SLC39A10, SNRPD1, SPACA3, SPP1, STK31, STK32B, TMEM132C, TNFRSF25, TNNI3, TRIB3, TRPM2, ZNF511, ZNF761
